Source: Rummagene, which extracts columns of genes from supplementary tables. Genes are given as human symbols even where the study used another organism, and not in the table's order.

Genes (1959): AAAS, AARS1, AASS, ABCB7, ABCC1, ABCC2, ABCE1, ABLIM1, ABR, ACACA, ACADVL, ACAT1, ACBD3, ACE2, ACIN1, ACLY, ACOT7, ACOT8, ACOT9, ACSL3, ACSL4, ACTA1, ACTB, ACTBL2, ACTC1, ACTN1, ACTN2, ACTN4, ACTR10, ACTR1A, ACTR1B, ACTR2, ACTR3, ADA, ADAM10, ADAM15, ADAM9, ADAMTS1, ADCY9, ADGRA3, ADPGK, AFG3L2, AGFG1, AGK, AGO1, AGO2, AGO3, AGPAT1, AGPAT2, AGPAT3, AGPAT4, AGPS, AHCYL2, AHNAK2, AHSA1, AHSG, AIF1L, AIFM1, AIMP1, AIP, AKAP1, AKAP12, AKAP5, AKAP8L, ALB, ALDH18A1, ALDH1A2, ALDH3A2, ALDH5A1, ALDH7A1, ALDOA, ALG1, ALG5, ALMS1, ALS2, ALYREF, AMFR, AMOT, AMOTL1, ANAPC7, ANKLE2, ANKRD17, ANKRD26, ANO6, ANP32A, ANP32B, ANPEP, ANXA2, ANXA5, AP1B1, AP1G1, AP1M1, AP2A1, AP2A2, AP2B1, AP2M1, AP2S1, AP4B1, AP4E1, AP4M1, APBB1, APBB2, APEX1, API5, APMAP, APOB, APP, APPL1, APPL2, APRT, ARF3, ARF4, ARF5, ARF6, ARFGAP2, ARFGAP3, ARFGEF3, ARGLU1, ARHGAP1, ARK2N, ARL1, ARL13B, ARL6IP5, ARL8B, ARPC1A, ARPC1B, ARPC2, ARPC3, ARPC4, ARPC5, ARPC5L, ASDURF, ASIC1, ASNS, ASPH, ATAD1, ATAD3A, ATAD3B, ATE1, ATIC, ATL2, ATP1A1, ATP1B1, ATP1B3, ATP2A2, ATP2B1, ATP2B4, ATP2C1, ATP5F1A, ATP5F1B, ATP5F1C, ATP5F1D, ATP5ME, ATP5MF, ATP5MG, ATP5PB, ATP5PD, ATP5PF, ATP5PO, ATP6AP1, ATP6AP2, ATP6V0D1, ATP6V1A, ATP6V1B2, ATP6V1D, ATP6V1E1, ATP6V1F, ATP6V1G1, ATP6V1H, ATP7A, ATPAF2, ATRN, ATXN2, AUP1, B3GALT6, B4GAT1, BAG2, BAG3, BAG5, BAG6, BAIAP2, BAIAP2L1, BANF1, BAP1, BASP1, BCAP31, BCAR1, BCAS3, BCCIP, BCS1L, BIRC6, BLOC1S1, BLTP3B, BLVRA, BNIP1, BORCS5, BORCS6, BORCS7, BRK1, BSG, BTF3, BTN2A1, BUB1B, BUB3, BYSL, BZW1, C17orf75, C1orf198, C1orf21, C1orf226, C2CD2L, C6orf132, C9orf72, CACNA2D1, CACTIN, CAD, CALM2, CALML5, CALR, CALU, CAMLG, CAMSAP1, CAND1, CANX, CAPRIN1, CAPZA1, CAPZA2, CAPZB, CASK, CASP3, CAV1, CBL, CBR1, CBX1, CBX5, CC2D1A, CCAR1, CCDC142, CCDC174, CCDC22, CCDC47, CCDC50, CCDC91, CCDC93, CCPG1, CD320, CD59, CD99, CDC123, CDC37, CDC42, CDC42BPA, CDC42BPB, CDC42EP1, CDC42EP4, CDC50A, CDCA3, CDH2, CDH3, CDIPT, CDK1, CDK2, CDK5RAP3, CDKAL1, CEBPZ, CELF1, CEMIP2, CENPF, CENPV, CEP131, CEP55, CEP72, CEP85, CEPT1, CERS2, CFAP20, CFL1, CFL2, CGN, CGRRF1, CHAF1B, CHCHD3, CHID1, CHML, CHMP2B, CHMP4B, CHMP7, CHP1, CHPF, CHPF2, CHPT1, CIAO1, CIAO2B, CISD2, CKAP4, CKB, CLCC1, CLCN7, CLEC4D, CLEC4E, CLGN, CLIC1, CLIC4, CLINT1, CLN6, CLPTM1, CLPTM1L, CLPX, CLTA, CLTC, CLU, CMC1, CMC2, CMPK1, CNBP, CNDP2, CNIH4, CNNM2, CNNM3, CNNM4, CNOT1, CNOT10, CNOT11, CNOT7, CNOT9, CNP, CNPY2, CNPY3, COCH, COL14A1, COLEC12, COLGALT1, COMT, COMTD1, COQ8A, COQ8B, CORO1C, COX15, COX5A, COX5B, COX6A1, COX6B1, COX7A2, COX7C, COXFA4, CPD, CPNE8, CPSF3, CPT2, CRELD2, CRK, CRKL, CRMP1, CRYZ, CSDE1, CSE1L, CSNK1A1, CSNK2A1, CSNK2A2, CSRP2, CSTF2, CSTF2T, CTBP1, CTNNA1, CTNNB1, CTSB, CTSD, CTSL, CTSS, CTSZ, CUL2, CXCR4, CYB5A, CYB5R3, CYFIP2, CYLD, CYP51A1, DAB2, DARS1, DAZAP1, DBN1, DCTN3, DCTN4, DDOST, DDRGK1, DDX1, DDX17, DDX19A, DDX20, DDX23, DDX27, DDX39A, DDX39B, DDX3X, DDX47, DDX50, DDX51, DDX52, DDX54, DDX60L, DEK, DENR, DGKE, DHCR24, DHCR7, DHPS, DHRS4, DHRS7, DHRS7B, DHX15, DHX30, DHX8, DHX9, DIP2A, DIP2B, DKC1, DLAT, DLD, DLG5, DLST, DMXL1, DNA2, DNAAF5, DNAH10, DNAH14, DNAJA1, DNAJA2, DNAJA3, DNAJB1, DNAJB11, DNAJB12, DNAJC1, DNAJC10, DNAJC11, DNAJC3, DNAJC7, DNAJC9, DNASE2, DNM2, DNMT1, DOP1B, DPM1, DPM3, DPP4, DPYSL4, DRG1, DSC2, DSC3, DSG2, DSP, DSTN, DUT, DVL1, DVL2, DYNC1H1, DYNC1I2, DYNC1LI2, DYNLL1, DYNLRB1, DYNLT1, ECE1, ECHS1, ECPAS, EDEM3, EDF1, EEA1, EEF1A2, EEF1B2, EEF1D, EEF1E1, EEF1G, EEF2, EEF2K, EFHD1, EFHD2, EFNB1, EGFL7, EHBP1, EIF2A, EIF2AK3, EIF2S1, EIF2S2, EIF2S3, EIF3G, EIF4A1, EIF4A3, EIF4E2, EIF5A, ELAC2, ELAVL1, ELOB, ELP4, ELP5, ELP6, EMC1, EMC10, EMC2, EMC3, EMC4, EMC7, EMC8, EMC9, EMD, ENO1, ENTR1, EPCAM, EPHA2, EPHA4, EPHA7, EPHB4, EPN1, EPN2, EPPK1, EPRS1, EPS15L1, EPS8, ERAL1, ERC1, ERLEC1, ERLIN1, ERLIN2, ERO1A, ERO1B, ERP29, ERP44, ESYT1, ESYT2, ETF1, ETFA, ETFB, EXOC1, EXOC4, EXOSC6, EXTL3, EZR, FADS2, FAF2, FAHD1, FAM120A, FAM135A, FAM162A, FAM171A2, FAM20B, FAM234B, FAM241A, FAM241B, FAM8A1, FAM91A1, FANCD2, FANCI, FAR1, FARP1, FASTKD4, FAT1, FAU, FBF1, FBL, FDFT1, FECH, FERMT2, FGFR2, FHL1, FKBP10, FKBP11, FKBP15, FKBP2, FKBP3, FKBP4, FKBP8, FLNC, FLOT1, FLOT2, FMC1, FMR1, FNBP1, FNDC3A, FOXC1, FRS2, FSCN1, FSD1, FTSJ1, FTSJ3, FUBP3, FUCA2, FURIN, FUS, FXR1, FXR2, FYCO1, FYN, G3BP1, G3BP2, GAA, GALNT2, GANAB, GAPDH, GAR1, GARS1, GART, GAS6, GBA1, GBF1, GCC2, GDI2, GEMIN2, GEMIN4, GEMIN8, GET3, GFOD1, GFOD2, GGA3, GGH, GID8, GIGYF2, GJC1, GK, GKAP1, GLA, GLG1, GLO1, GLRX3, GLUD1, GMPS, GNA14, GNAI1, GNAI2, GNAI3, GNAO1, GNAQ, GNAS, GNB1, GNB2, GNB3, GNB4, GNG12, GNPAT, GNS, GOLGA2, GOLGA3, GOLGA4, GOLGA5, GOLGB1, GOLIM4, GOLT1B, GOPC, GORASP2, GPC4, GPD2, GPHRA, GPI, GPRC5C, GPRIN3, GRID2, GRIPAP1, GRN, GRPEL1, GRSF1, GRWD1, GSK3B, GSPT1, GTF2I, GTPBP4, GXYLT1, H1-0, H1-3, H2AC1, H2AC12, H2AC20, H2AC21, H2AZ1, H2BC11, H2BC12, H3-5, H3C1, HACD3, HACL2, HADHA, HADHB, HAGH, HAUS1, HAUS2, HAUS3, HAUS4, HAUS5, HAUS6, HAUS7, HAUS8, HAX1, HBD, HDLBP, HEATR1, HEBP1, HECTD1, HELZ, HEXB, HGS, HIGD1A, HINT1, HK1, HLA-A, HLA-B, HLA-C, HLA-DQB1, HLA-F, HLCS, HM13, HMGCR, HMGN2, HMMR, HMOX2, HNRNPA0, HNRNPA1, HNRNPA2B1, HNRNPA3, HNRNPC, HNRNPDL, HNRNPH1, HNRNPH2, HNRNPH3, HNRNPK, HNRNPL, HNRNPM, HNRNPR, HNRNPUL2, HOXA5, HPRT1, HS1BP3, HS2ST1, HS6ST2, HSD17B10, HSD17B12, HSD17B4, HSP90AA1, HSP90AB1, HSP90B1, HSPA12A, HSPA1L, HSPA4, HSPA4L, HSPA5, HSPBP1, HSPD1, HSPE1, HSPH1, HUWE1, HYOU1, IARS1, IARS2, IBTK, ICMT, IDH3A, IDH3B, IFITM1, IFITM3, IFNGR1, IGF1R, IGF2BP1, IGF2BP2, IGF2R, IKBIP, ILF2, ILF3, IMMT, IMPDH2, INA, INF2, INSR, IPO4, IPO5, IPO7, IPO9, IQGAP1, IREB2, ITCH, ITGA6, ITGA7, ITGAV, ITGB1, ITIH4, ITM2B, ITM2C, ITPR1, ITPR2, ITPR3, ITSN2, JAG2, JAK1, JPH1, JUN, JUP, KARS1, KCMF1, KCNB2, KDELR2, KEAP1, KHDRBS1, KHDRBS3, KIAA0319L, KIAA1671, KIF14, KIF16B, KIF1A, KIF23, KLC2, KLC4, KPNA2, KPNA5, KRI1, KRT1, KRT10, KRT14, KRT18, KRT19, KRT2, KRT77, KRT8, KRT9, KTN1, LACTB, LAMB1, LAMC1, LAMP1, LAMTOR1, LAMTOR2, LAMTOR3, LAMTOR4, LAMTOR5, LANCL1, LARP4, LARP4B, LARS1, LCP1, LDHA, LDHB, LEMD3, LETM1, LGALS3BP, LIAS, LIG3, LIMA1, LIMCH1, LMAN1, LMAN2, LMNA, LMNB1, LMNB2, LMO7, LNPEP, LNPK, LOC102724594, LONP1, LPCAT1, LPL, LPP, LRBA, LRIG1, LRIG2, LRIG3, LRP2, LRPAP1, LRPPRC, LRRC57, LRRC59, LRRC8A, LRRFIP2, LRTM3, LSG1, LSM1, LSM12, LSM14A, LSM14B, LSS, LTN1, LYN, LZIC, M6PR, MACO1, MACROH2A1, MAD2L1, MAGED2, MAGI1, MAGOH, MAGT1, MAIP1, MAN1A2, MAN1B1, MAN2A1, MANF, MAP2K1, MAP3K7, MAP4K5, MAP7D2, MAPK8IP2, MAPRE1, MAPT, MARCKS, MARCKSL1, MARK1, MARK2, MARK3, MARS1, MAST4, MATR3, MAVS, MAZ, MB21D2, MC1R, MCAM, MCM2, MCM3, MCM4, MCM5, MCM7, MCRIP1, MCRIP2, MDC1, MDH2, MDN1, MEGF8, MESD, MET, METAP2, MFAP1, MFGE8, MGAT1, MGRN1, MGST3, MIA3, MIB1, MICALL1, MICOS13, MINPP1, MIOS, MKI67, MKLN1, MLEC, MLF2, MMGT1, MMS19, MOGS, MON2, MOSPD2, MOV10, MPC2, MPDU1, MPP1, MPRIP, MRPL1, MRPL10, MRPL11, MRPL12, MRPL14, MRPL16, MRPL37, MRPL53, MRPL54, MRPS11, MRPS12, MRPS6, MRPS7, MRTFA, MRTO4, MSH2, MSH3, MSN, MT-CO2, MTARC1, MTDH, MTHFD1, MTHFD1L, MTHFD2, MTHFR, MTMR1, MTMR6, MTMR9, MTR, MTREX, MTX1, MTX2, MXRA7, MYCBP2, MYDGF, MYH10, MYH11, MYH14, MYH9, MYL12A, MYL6, MYL6B, MYO18A, MYO19, MYO1B, MYO1C, MYO1D, MYO5A, MYO6, N4BP1, NAA16, NAA50, NACA, NAMPT, NAPA, NARS1, NAT10, NBAS, NBEA, NBN, NBR1, NCAPD2, NCBP1, NCBP2, NCBP3, NCK1, NCK2, NCLN, NCOA5, NCOA7, NCR3LG1, NCSTN, NDC1, NDUFA10, NDUFA12, NDUFA13, NDUFA2, NDUFA5, NDUFA6, NDUFA7, NDUFA8, NDUFA9, NDUFAF2, NDUFAF3, NDUFAF4, NDUFB4, NDUFS1, NDUFS2, NDUFS3, NDUFS7, NDUFS8, NDUFV1, NDUFV2, NECTIN2, NEDD1, NEU1, NF2, NFAT5, NFXL1, NGLY1, NHERF1, NHERF2, NHP2, NHSL3, NIBAN1, NIP7, NIPSNAP1, NIPSNAP2, NISCH, NKAP, NKIRAS2, NME3, NME4, NMT1, NNT, NOC2L, NOL8, NOLC1, NOMO1, NOMO3, NOP2, NOP56, NOP58, NOTCH2, NPC1, NPC2, NPEPPS, NPTX1, NR2F2, NRP1, NSA2, NSDHL, NSF, NSUN2, NTPCR, NUBP2, NUCB1, NUCB2, NUDC, NUDCD3, NUDT19, NUFIP2, NUMA1, NUMB, NUMBL, NUP155, NUP188, NUP205, NUP210, NUP35, NUP42, NUP54, NUP58, NUP93, NXF1, NXPH4, OAT, OCIAD1, OCLN, OCRL, OGA, OGDH, OPA1, OPTN, OS9, OSBP, OSBPL10, OSBPL11, OSBPL5, OSBPL8, OSBPL9, OSTC, OSTM1, OXA1L, OXCT1, OXR1, P4HA1, P4HB, PA2G4, PABPC5, PABPN1, PACSIN2, PAFAH1B1, PALLD, PALM, PALM2AKAP2, PAN2, PANX1, PARD6B, PARK7, PARP1, PASK, PCBP2, PCBP3, PCDH19, PCDH7, PCDHGB5, PCDHGC3, PCMT1, PCNA, PCNT, PCSK6, PDCD5, PDCD6, PDCD6IP, PDCL, PDHA1, PDHB, PDHX, PDIA3, PDIA4, PDIA6, PDLIM1, PDS5A, PDXDC1, PDZD8, PEBP1, PEG10, PELP1, PES1, PFAS, PFDN1, PFDN2, PFDN4, PFDN5, PFDN6, PFKL, PFKM, PFKP, PFN1, PGD, PGRMC1, PGRMC2, PHAF1, PHB1, PHB2, PHF5A, PHGDH, PI4K2A, PIBF1, PICALM, PIGK, PIGS, PIGX, PIH1D1, PIK3R1, PIK3R2, PIK3R4, PIP4P1, PIP5K1C, PITPNB, PKM, PKN2, PKP2, PKP4, PLCB1, PLCB4, PLD3, PLEC, PLEKHA1, PLEKHM2, PLOD1, PLOD3, PLPP3, PLS1, PLS3, PLXNA1, PLXNA2, PLXNA3, PLXNB2, PNO1, PNP, PODXL, POFUT1, POGLUT3, POLDIP2, POLDIP3, POLR1A, POLR1B, POLR1C, POLR2M, PON2, POR, POTEF, POTEJ, PPA1, PPAN, PPAT, PPIA, PPIB, PPIH, PPIL1, PPIL3, PPP1R21, PPP1R37, PPP1R7, PPP1R9A, PPP1R9B, PPP2CA, PPP2R1A, PPT1, PRAF2, PRDX2, PRDX3, PRDX4, PRDX5, PRDX6, PREB, PRKACA, PRKCI, PRKCSH, PRKDC, PRP4K, PRPF38A, PRPF40A, PRPF6, PRPF8, PRPS1, PRPS1L1, PRPS2, PRRC1, PRRC2A, PRRC2B, PRRC2C, PRSS57, PSAP, PSAT1, PSIP1, PSMD13, PSMD4, PSMD7, PSTPIP2, PTBP1, PTDSS1, PTGES2, PTGES3, PTGFRN, PTK7, PTPN1, PTPN23, PTPN9, PTPRA, PTPRF, PTPRG, PTPRJ, PTRH2, PTTG1IP, PURA, PURB, PUS1, PVR, PWP1, PWP2, PXYLP1, PYCR2, PYM1, QARS1, QSOX2, R3HDM2, RAB10, RAB11A, RAB11FIP1, RAB11FIP2, RAB11FIP5, RAB14, RAB18, RAB1A, RAB1B, RAB21, RAB2A, RAB35, RAB39A, RAB3B, RAB3GAP1, RAB3GAP2, RAB3IP, RAB4A, RAB5C, RAB6A, RAB7A, RAB8A, RAB9A, RABAC1, RABEP1, RABGAP1, RABGAP1L, RABGEF1, RABL3, RAC2, RACGAP1, RACK1, RAD50, RAD54L2, RAE1, RAI14, RALA, RALGAPA1, RALGAPA2, RALY, RALYL, RAP1A, RAP1GDS1, RARS1, RASAL2, RASSF8, RAVER1, RBM11, RBM12, RBM14, RBM15, RBM28, RBM33, RBM34, RBM39, RBM4, RBM42, RBM6, RBMS1, RBMX, RBSN, RC3H1, RCC1, RCC2, RCN1, RCN2, RDH11, RDH13, RDX, REEP5, RELCH, RETREG3, RFC3, RFC4, RFTN1, RHEB, RHOA, RHOC, RHOT1, RHOT2, RMC1, RMDN3, RNF149, RNF5, RNPS1, ROCK1, ROCK2, ROR2, RPA1, RPA2, RPA3, RPAP3, RPF2, RPL11, RPL13A, RPL23, RPL26L1, RPL28, RPL35A, RPL37, RPL38, RPL7L1, RPN1, RPN2, RPP25L, RPS10, RPS15A, RPS16, RPS18, RPS19, RPS20, RPS21, RPS23, RPS27, RPS27L, RPS29, RPS5, RPS6KA3, RPSA, RRAGA, RRAGC, RRBP1, RRM2, RRM2B, RRP9, RRS1, RSL1D1, RTCB, RTN1, RTN3, RTN4, RTRAF, RUFY1, RUFY3, S100A7, S100A8, S100A9, SACK1B, SACM1L, SAE1, SAFB, SAFB2, SAMHD1, SAMM50, SAP18, SAR1A, SARM1, SARNP, SARS1, SARS2, SART1, SCAMP1, SCAMP2, SCAMP3, SCARB1, SCARB2, SCFD1, SCIN, SCO1, SCO2, SCYL2, SDCBP, SDF2, SDF2L1, SDF4, SDHA, SDHB, SDR39U1, SEC16A, SEC22B, SEC23A, SEC23B, SEC23IP, SEC24A, SEC24B, SEC24C, SEC24D, SEC31A, SEC61A1, SEC61A2, SEC63, SEL1L, SELENOF, SEMA4C, SEMA6A, SEPTIN10, SEPTIN6, SERPINH1, SFXN1, SFXN4, SGPL1, SGTA, SH2D3C, SH3BGRL3, SHB, SHMT2, SHTN1, SIN3B, SIPA1L1, SIPA1L3, SIRT2, SIRT5, SKIC3, SLC12A2, SLC12A4, SLC19A1, SLC1A3, SLC1A5, SLC25A1, SLC25A10, SLC25A11, SLC25A13, SLC25A22, SLC25A24, SLC25A3, SLC25A4, SLC25A5, SLC25A6, SLC27A2, SLC27A3, SLC29A1, SLC2A1, SLC30A7, SLC35A4, SLC38A1, SLC38A2, SLC39A14, SLC39A7, SLC3A2, SLC4A7, SLC5A3, SLC6A15, SLC7A1, SLC7A5, SLC9A1, SLIRP, SLIT2, SMAP2, SMARCA5, SMC1A, SMC2, SMC4, SMCR8, SMPD4, SNAP23, SNAP29, SNAP91, SNAPIN, SND1, SNRNP200, SNRNP70, SNRPA, SNRPB, SNRPB2, SNRPD3, SNRPG, SNTB1, SNX11, SNX12, SNX13, SNX17, SNX2, SNX27, SNX29, SNX3, SNX30, SNX4, SNX5, SNX6, SOAT1, SON, SORBS1, SORD, SORT1, SPAG9, SPART, SPCS2, SPECC1, SPECC1L, SPEN, SPINT2, SPNS1, SPRY4, SPTAN1, SPTB, SPTBN1, SPTBN2, SPTBN4, SPTLC1, SPTLC2, SQSTM1, SRC, SREK1, SRM, SRP14, SRP54, SRP9, SRPK1, SRPRA, SRPRB, SRRT, SRSF1, SRSF10, SRSF5, SRSF6, SRSF7, SRSF9, SSB, SSBP1, SSR1, SSR4, SSRP1, ST13, STAM, STAM2, STAMBP, STAU1, STBD1, STC2, STEAP3, STIM1, STIP1, STK11IP, STK38, STOML2, STT3A, STT3B, STUB1, STX10, STX12, STX16, STX17, STX18, STX5, STX6, STX7, STX8, STXBP3, STXBP5, SUCLA2, SUCLG1, SUGT1, SULF2, SUN1, SUN2, SUPT16H, SURF4, SURF6, SVIL, SYAP1, SYMPK, SYNCRIP, SYNE1, SYNE2, SYNJ1, SYT11, SYT4, TACC1, TACC2, TAF7, TAOK3, TAP2, TAPT1, TARDBP, TARS1, TAX1BP1, TBC1D10B, TBC1D5, TBCE, TBCK, TBL3, TBR1, TCEA1, TCF20, TCTN3, TDP1, TDRD3, TECR, TELO2, TES, TEX10, TEX2, TEX264, TF, TFAM, TFCP2, TFE3, TFG, TFRC, TGFBR1, THEM6, THOC1, THOC2, THOC3, THOC5, THOC6, THRAP3, TIMM13, TIMM21, TIMM50, TIMM8B, TJAP1, TJP1, TLE1, TLE3, TM9SF1, TM9SF2, TM9SF3, TM9SF4, TMED10, TMED7, TMED9, TMEM106B, TMEM109, TMEM131, TMEM132E, TMEM165, TMEM209, TMEM214, TMEM263, TMEM33, TMEM51, TMEM59, TMEM68, TMEM87A, TMF1, TMOD1, TMOD2, TMOD3, TMPRSS11B, TMPRSS2, TMPRSS4, TMTC3, TMX1, TMX3, TNFRSF10B, TNIP1, TNPO1, TNPO2, TNPO3, TNRC6A, TNRC6B, TOLLIP, TOM1, TOM1L2, TOMM22, TOMM40, TOMM5, TOMM70, TOP1, TOP2A, TOP3B, TOR1AIP1, TOR1AIP2, TP53, TP53BP1, TP53BP2, TPBG, TPGS1, TPM1, TPM3, TPM4, TPP1, TRA2A, TRA2B, TRAFD1, TRAM1, TRAP1, TRAPPC1, TRAPPC10, TRAPPC11, TRAPPC12, TRAPPC13, TRAPPC3, TRAPPC4, TRAPPC5, TRAPPC6B, TRAPPC8, TRAPPC9, TRIM13, TRIM25, TRIOBP, TRIP11, TRIP13, TRMT1, TRMT10C, TRMT1L, TRPM7, TSFM, TSG101, TTC1, TTC13, TTC17, TTC28, TTC4, TTI1, TUBAL3, TUBB2A, TUBB2B, TUBB3, TUBB4A, TUBB6, TUBG1, TUBGCP2, TUFM, TULP3, TWF1, TWF2, TXLNA, TXLNG, TXNDC12, TXNDC5, TYMP, TYW1B, U2AF2, UBA1, UBA2, UBAC2, UBAP2, UBAP2L, UBE2G2, UBE2J1, UBE2M, UBE2S, UBFD1, UBQLN2, UBQLN4, UBR2, UBR4, UBTF, UBXN4, UCHL1, UFL1, UGGT1, UGGT2, UNC5B, UNC5C, UNK, UPF1, UQCR10, UQCRB, UQCRC2, UQCRFS1, UQCRQ, URB2, URI1, USP10, USP28, USP39, USP4, USP7, USP8, USP9X, UTP18, VAC14, VAMP2, VAMP3, VAMP7, VAMP8, VANGL1, VANGL2, VAPA, VAPB, VAT1, VBP1, VCL, VCP, VDAC1, VDAC2, VDAC3, VEZT, VIPAS39, VMA12, VMA21, VMA22, VPS11, VPS16, VPS18, VPS33A, VPS33B, VPS35, VPS39, VPS41, VPS45, VPS50, VPS51, VPS53, VRK1, VRK2, WASF2, WASHC2A, WASHC2C, WASHC3, WASHC4, WASHC5, WASL, WDCP, WDR1, WDR11, WDR12, WDR18, WDR26, WDR3, WDR36, WDR41, WDR44, WDR6, WDR75, WLS, WRN, WWP2, XPO1, XPO5, XPO7, XPOT, XRCC1, XRCC5, XRCC6, XRN1, YAP1, YARS1, YARS2, YES1, YIPF5, YKT6, YME1L1, YTHDC2, YTHDF1, YTHDF2, YTHDF3, YWHAG, YWHAH, YWHAQ, YWHAZ, ZBED1, ZC3H11A, ZC3H14, ZC3H15, ZC3HAV1, ZCCHC3, ZCCHC8, ZDHHC17, ZDHHC20, ZER1, ZFR, ZFYVE16, ZFYVE9, ZMPSTE24, ZNF146, ZNF326, ZNF503, ZW10, ZYG11B
Column: MSB-17-e10396-s011.xlsx-HCIs-Gene_names_primary
Caption: 29 viral bait proteins using both AP‐MS and BioID‐MS methods (Fig 1C and Dataset **EV4**)  Dataset EV4  Click here for additional data file

Genes (819): AAK1, AATF, ABCF1, ABLIM1, ABRAXAS2, ACACA, ACIN1, ACTMAP, ACTR8, ADAM9, ADD1, ADD3, AEBP2, AFDN, AGAP1, AGFG1, AHCTF1, AHNAK, AKAP11, AKAP12, AKIRIN1, AMOT, ANAPC4, ANK2, ANKRD17, ANKS1A, ANLN, APC, APEH, APPL1, ARFGAP1, ARFGEF2, ARFGEF3, ARFIP1, ARHGAP12, ARHGAP17, ARHGEF12, ARHGEF2, ARHGEF26, ARHGEF5, ARID3B, ARID4B, ARK2N, ARL6IP4, ASCC3, ATAD1, ATAD2, ATAT1, ATG2B, ATP11C, ATP13A3, ATP2B1, ATP6V0A2, ATRX, ATXN2, ATXN2L, AXIN1, BAD, BAG3, BAHD1, BCL11A, BCL7B, BCLAF1, BCOR, BCR, BMS1, BOD1L1, BRAF, BRAP, BRCA1, BRD2, BRSK2, BUD13, BYSL, C11orf96, C1orf21, C1orf226, C2CD4C, C8orf33, C9orf40, CAMKK2, CAMSAP3, CANX, CARMIL1, CASP7, CAV1, CBX3, CCAR2, CCDC138, CCDC18, CCDC86, CCDC93, CCDC97, CCM2, CCNK, CCNL2, CCNYL1, CCP110, CDC23, CDC42EP1, CDCA2, CDK11B, CDK12, CDK13, CDK17, CDK18, CDK7, CDV3, CELF1, CEP131, CEP170, CEP170B, CEP72, CETN2, CFAP97, CFL1, CHAF1A, CHAMP1, CHD1, CHD8, CHEK2, CHMP2B, CHMP3, CHMP7, CHTF18, CIAPIN1, CIC, CIT, CITED1, CLASP2, CLIP1, CLK3, CLK4, CNOT12, COBLL1, COIL, CPSF6, CPSF7, CRKL, CSPP1, CTNNAL1, CTNNB1, CTPS1, CTPS2, CTTN, CTTNBP2NL, CUL4A, DAXX, DBNL, DCAF6, DCAF8, DCP1A, DDB2, DDX21, DDX24, DDX42, DDX46, DDX51, DDX54, DEK, DENND4A, DENND4C, DENR, DEPDC1B, DFFA, DGCR8, DHX34, DKC1, DLG5, DLX2, DMTN, DNM1L, DNPH1, DNTTIP2, DOCK7, DONSON, DPF2, DPH2, DPM1, DPYSL2, DPYSL3, DSN1, DSP, DSTN, DTL, DYNC1LI1, EDC4, EEF1B2, EEF1D, EEF2, EEF2K, EHMT2, EIF2A, EIF2AK1, EIF2S2, EIF3B, EIF3J, EIF4B, EIF4EBP2, EIF4G2, EIF4G3, EIF5, EIF5B, ENAH, ENSA, EPB41L2, EPB41L3, EPC2, EPN1, EPPK1, EPRS1, EPS15, ESCO2, ESF1, ESS2, EVL, EXO1, EXOC1, EXOC4, FAM110B, FAM117B, FAM174C, FAM193A, FAM53B, FAM76B, FANCI, FASN, FBRSL1, FBXW9, FCHO2, FGD1, FIP1L1, FKBP1A, FLNA, FLNC, FMN2, FMNL2, FNBP1L, FNBP4, FOXD2, FOXJ3, FOXK1, FOXK2, FOXO3, FRMD6, FRYL, FTSJ3, FUBP1, G3BP2, GAB1, GAPVD1, GARRE1, GATAD2A, GBF1, GCFC2, GEMIN7, GGA3, GIGYF2, GIT1, GLCCI1, GNL1, GORASP2, GPATCH8, GPBP1, GPHN, GPRASP2, GPS1, GRIP1, GSE1, GTF2I, GTF3C1, GTF3C2, GTPBP1, GTSE1, GYS1, H1-3, H1-4, HABP4, HARS2, HAUS6, HCFC1, HDAC1, HEXIM1, HJURP, HMGXB4, HNRNPA1, HNRNPA2B1, HNRNPA3, HNRNPC, HNRNPM, HNRNPU, HS1BP3, HSPA1B, HSPD1, HTATSF1, HTT, HUWE1, ICE1, IGF2R, INCENP, INTS10, INTS3, IRF2BP1, IRF2BP2, IRS2, IRS4, ISL2, ITGA4, ITPRID2, ITSN1, JCAD, JPT1, JUN, JUND, KANK2, KCTD5, KDM1A, KDM5C, KHDC4, KIAA0930, KIAA1143, KIDINS220, KIF11, KIF13B, KIF1A, KIF20A, KIF21A, KIF23, KIFC1, KLC4, KMT2B, KPNA2, KPNA4, KRR1, KSR1, LAMTOR1, LARP1, LARP4, LARP6, LARP7, LASP1, LCP1, LEMD3, LEO1, LIG3, LIMA1, LIMCH1, LIMD2, LLGL2, LMNA, LMO7, LRRFIP1, LRWD1, LSM14A, LSR, LUC7L, LUC7L3, MACIR, MAD1L1, MAGI3, MAML1, MAP1A, MAP1B, MAP4, MAP7D3, MAPK1, MAPK1IP1L, MARCKS, MARCKSL1, MARK3, MARVELD2, MAST2, MAST4, MAVS, MCM2, MCM6, MDC1, MED19, MEF2A, MEPCE, METTL3, MEX3C, MFAP1, MICALL1, MIEF1, MKI67, MLF2, MMACHC, MNAT1, MON1A, MORC2, MPHOSPH10, MRTFA, MSANTD4, MSH6, MSI1, MTA1, MTA2, MTFR1L, MTMR6, MTOR, MTX3, MUS81, MYBBP1A, MYC, MYCBP2, MYH14, MYO9B, NAF1, NAP1L1, NAP1L4, NASP, NBAS, NCOA1, NCOA3, NCOR1, NCOR2, NDE1, NDRG1, NDRG3, NEDD4L, NEFM, NEK4, NEK9, NELFE, NEXN, NFATC2IP, NFIC, NHSL1, NIBAN2, NIFK, NIPBL, NOC2L, NOL8, NOLC1, NOM1, NONO, NOP14, NOP2, NOP58, NOS1AP, NPM1, NRBP2, NSMCE4A, NSRP1, NSUN2, NUCLEOLIN, NUF2, NUFIP2, NUMA1, NUP153, NUP214, NUP35, NUP42, NUP88, NUP98, OCLN, OFD1, OGFR, OSBP, OTUD5, OXSR1, PABIR2, PABPN1, PACSIN3, PAICS, PAK1, PAK2, PALM2AKAP2, PANK2, PARD3, PARD6B, PARVA, PATJ, PCBP1, PCF11, PCM1, PDCD2L, PDCD4, PDCL, PDE4B, PDHA1, PDIA6, PDLIM4, PDPK1, PDXDC1, PEA15, PFKP, PGK1, PGM2L1, PGM3, PGRMC1, PHACTR4, PHC3, PHF6, PHF8, PHIP, PHKB, PHRF1, PI4K2A, PI4KB, PIEZO1, PIK3C2A, PJA1, PKM, PKP2, PLCL2, PLEKHA3, PLEKHF2, PNISR, PNN, POC5, POLR1G, POLR2A, POU3F2, PPFIA1, PPIP5K2, PPP1R12A, PPP1R14B, PPP1R35, PPP1R7, PPP2R5D, PRC1, PRCC, PRDX6, PRKAA1, PRKAB2, PRKAR1A, PRKAR2A, PRKAR2B, PRKCH, PRKD1, PRKD2, PRKD3, PROSER2, PROX1, PRP4K, PRPF38B, PRPSAP2, PRR14L, PRR5, PRRC2A, PRRC2B, PRRC2C, PSD3, PSMA4, PTBP1, PTOV1, PTPN12, PTPN13, PTPN14, PTTG2, PUM2, PURB, PYM1, R3HDM1, RAB11FIP2, RAB12, RABEP1, RABGGTB, RABL6, RAD18, RAD54L2, RAF1, RALBP1, RALGAPA1, RALGAPA2, RANBP10, RANBP2, RANBP3, RB1, RBBP6, RBBP8, RBL1, RBM10, RBM15B, RBM17, RBM20, RBM27, RBM33, RBM5, RBMX, RCC1, RCOR3, RELCH, REPS1, RERE, RETREG3, RFFL, RIC1, RICTOR, RIF1, RIOK2, RMDN3, RNF4, RNPS1, RPAP3, RPGR, RPLP2, RPRD2, RPS6, RPS6KA1, RPS6KA3, RPUSD2, RRM2, RRP1B, RRP8, RSF1, RSRC2, RTF1, RTN1, RTN4, SACK1B, SACK1D, SAFB, SAFB2, SALL2, SAMD4B, SAP130, SAP30, SAP30BP, SARM1, SBNO1, SCAF11, SCFD1, SCML1, SCRIB, SEC16A, SENP3, SERBP1, SETD1A, SETD2, SF3B1, SFSWAP, SGTA, SGTB, SH3KBP1, SHB, SHROOM3, SIPA1L2, SIRT2, SKIC2, SKP2, SLC12A2, SLC12A4, SLC12A6, SLC19A1, SLC1A5, SLC38A1, SLC4A7, SLC6A15, SMARCA4, SMARCA5, SMARCAD1, SMARCC2, SMCR8, SMG1, SMG9, SMN1, SMNDC1, SNAPIN, SNTB2, SNW1, SNX17, SNX2, SNX29, SON, SORBS1, SORBS3, SPAG9, SPATA18, SPEN, SPINDOC, SPTBN1, SQSTM1, SRRM1, SRRM2, SRRT, SRSF10, SRSF6, SRSF9, SSB, SSRP1, SSX2IP, STAT3, STK11IP, STK17A, STK3, STK39, STRIP1, STUB1, STX7, STXBP5, SUB1, SUDS3, SUGP1, SUPT5H, SUPT6H, SURF6, SUZ12, SVIL, SYNJ1, TACC3, TAF3, TAGLN2, TAOK1, TASOR2, TBC1D1, TCEAL3, TCF20, TERF2IP, TFAP4, TFIP11, TGS1, THRAP3, TIAM1, TJP1, TJP2, TLE3, TMEM87A, TMF1, TMX1, TNIK, TOP2A, TOP2B, TOR1AIP1, TOX4, TP53BP1, TPD52L2, TPI1, TPMT, TPPP, TPX2, TRA2A, TRA2B, TRIM24, TRIM28, TRIM56, TRIP10, TSC1, TSLIG2, TTK, TUBA1C, TUT1, TVP23B, U2SURP, UBAP2L, UBR4, UCKL1, UFD1, UNC5B, UNG, USP10, USP11, USP24, USP36, USP39, USP42, USP9X, UTP14A, UTP18, VCL, VDAC1, VDAC2, VIM, VIRMA, VPS13D, VPS50, VRK3, WAC, WAPL, WDCP, WDR44, WDR62, WDR70, WDR75, WIPF3, WIZ, WNK1, WRN, WTAP, XRN2, YAP1, YBX1, YEATS2, YRDC, YTHDC2, YTHDF2, ZBTB18, ZBTB21, ZBTB7A, ZC3H14, ZC3H18, ZC3H4, ZC3HAV1, ZC3HC1, ZCCHC8, ZCRB1, ZFAND5, ZFR, ZIC5, ZMYM2, ZMYND8, ZNF106, ZNF280C, ZNF318, ZNF507, ZNF516, ZNF608, ZNF609, ZNF638, ZNF655, ZNF687, ZNF703, ZNF768, ZRANB2, ZYX, ZZEF1, ZZZ3
Column: MSB-17-e10396-s010.xlsx-phosphoproteomics-Gene_names
Caption: regulation of the actin cytoskeleton, and the mTOR signaling pathway (Fig EV4D and Dataset **EV8**)  Dataset EV8  Click here for additional data file

Genes (15): ATP2A2, DDX39B, GLO1, HK1, HSP90B1, LNPEP, NME3, OAT, PFKP, PSAT1, RAB1A, RAB7A, RHOT1, RHOT2, SAR1A
Column: MSB-17-e10396-s006.xlsx-Drug_candidates-Gene_name
Caption: 59 compounds that could be repurposed for 15 protein targets (Fig 5B and Dataset **EV12**)  Dataset EV12  Click here for additional data file

Genes (767): ABCF1, ACE, ACKR2, ACKR3, ACKR4, ACOX1, ACSL1, ACSL3, ACSL4, ACVR1, ADAR, ADGRE5, ADGRG3, ADORA2A, AGT, AHR, AIF1, AIM2, AKT1, AKT2, AKT3, ALAS1, ALOX12, ALOX15, ALOX5, ALOX5AP, ALPK1, ALPL, ANPEP, AP1G1, AP1M1, AP1S2, APBB1IP, APEX1, APOBEC3G, APOL6, APP, ARRB2, ATF2, ATF4, ATF6, ATG10, ATG12, ATG13, ATG3, ATG4A, ATG7, ATM, ATP6AP2, ATP6V0D1, ATP6V1B2, BATF, BCL2, BCL2L1, BCL3, BCL6, BCR, BDKRB1, BDKRB2, BECN1, BLK, BNIP3, BPI, BST2, C1QBP, C2, C3, C3AR1, C5, C5AR1, CALM1, CAP1, CARD11, CARD16, CASP1, CASP10, CASP3, CASP4, CASP5, CASP8, CBFB, CBL, CBLB, CCL1, CCL11, CCL13, CCL14, CCL15, CCL16, CCL17, CCL18, CCL19, CCL2, CCL20, CCL21, CCL22, CCL23, CCL24, CCL25, CCL26, CCL27, CCL28, CCL5, CCL7, CCL8, CCNC, CCR1, CCR10, CCR2, CCR3, CCR4, CCR5, CCR6, CCR7, CCR8, CCR9, CCRL2, CD14, CD163, CD19, CD1E, CD2, CD209, CD22, CD244, CD247, CD27, CD274, CD276, CD28, CD36, CD38, CD3D, CD3E, CD3G, CD4, CD40, CD40LG, CD44, CD59, CD6, CD68, CD69, CD70, CD79A, CD79B, CD80, CD81, CD84, CD86, CD8A, CD8B, CDH1, CDK4, CEACAM3, CEBPB, CFLAR, CGAS, CHUK, CPA3, CR1, CREBBP, CRK, CRP, CSF1, CSF1R, CSF2, CSF2RA, CSF2RB, CSF3, CSF3R, CTLA4, CTSA, CTSG, CTSL, CTSS, CTSW, CTSZ, CUL1, CX3CL1, CX3CR1, CXCL1, CXCL10, CXCL11, CXCL12, CXCL13, CXCL14, CXCL16, CXCL17, CXCL2, CXCL3, CXCL5, CXCL6, CXCL8, CXCL9, CXCR1, CXCR2, CXCR3, CXCR4, CXCR5, CXCR6, CYP2E1, CYSTM1, DDAH2, DDIT3, DDOST, DDX5, DEFA4, DERL1, DHX58, DIABLO, DNAJA2, DNAJC10, DTX3L, DYSF, EBI3, EGLN1, EIF2AK2, EIF2AK3, EIF3F, ELANE, ENTPD1, EOMES, EPHX2, ERN1, ETS1, EVL, F5, FAS, FASLG, FBXO6, FCAR, FCGR2A, FCGRT, FCRL2, FCRL4, FGR, FOS, FOXO1, FOXP3, FPR1, FPR2, FURIN, FYN, GAB2, GADD45B, GATA3, GBA1, GBP1, GBP2, GBP4, GBP5, GCA, GK, GLA, GLB1, GNLY, GNS, GPX7, GSK3B, GSTM4, GUCY1A1, GUCY1B1, GUSB, GZMA, GZMB, GZMH, HAMP, HAVCR2, HCK, HCST, HDC, HERC5, HK3, HLA-A, HLA-B, HLA-C, HLA-DMA, HLA-DMB, HLA-DOB, HLA-DPA1, HLA-DPB1, HLA-DQA1, HLA-DQB1, HLA-DRA, HLA-E, HLX, HMGB1, HMOX1, HPGD, HPRT1, HSD11B1, HSP90AA1, HSP90AB1, HSP90B1, ICAM3, ICOS, ICOSLG, IDO1, IFI16, IFI27, IFI35, IFI44, IFI6, IFIH1, IFIT1, IFIT2, IFIT3, IFITM1, IFITM2, IFITM3, IFNA2, IFNA5, IFNA6, IFNA8, IFNAR1, IFNAR2, IFNB1, IFNG, IFNGR2, IFNK, IFNL1, IFNL4, IFNLR1, IFNW1, IGFBP7, IKBKB, IKBKE, IKBKG, IL10, IL10RA, IL10RB, IL11, IL11RA, IL12A, IL12B, IL12RB1, IL12RB2, IL13, IL13RA1, IL13RA2, IL15, IL15RA, IL16, IL17A, IL17B, IL17C, IL17D, IL17F, IL17RA, IL17RB, IL17RC, IL17RD, IL17RE, IL18, IL18BP, IL18R1, IL18RAP, IL19, IL1A, IL1B, IL1R1, IL1R2, IL1RAP, IL1RAPL1, IL1RAPL2, IL1RN, IL2, IL20, IL20RA, IL20RB, IL21, IL21R, IL22, IL22RA1, IL22RA2, IL23A, IL23R, IL24, IL25, IL26, IL27, IL27RA, IL2RA, IL2RB, IL2RG, IL3, IL31, IL31RA, IL32, IL33, IL33R, IL34, IL36A, IL36B, IL36G, IL36R, IL36RN, IL37, IL38, IL3RA, IL4, IL4R, IL5, IL5RA, IL6, IL6R, IL6ST, IL7, IL7R, IL9, IL9R, IRAK1, IRAK3, IRAK4, IRF1, IRF3, IRF4, IRF7, IRF9, ISG15, ITGAE, ITGAL, ITGAM, ITGAX, ITGB2, ITGB7, ITK, ITLN1, ITPR3, JAK1, JAK2, JAK3, JAML, JUN, JUNB, KDM6B, KIR2DL1, KIR2DL3, KLRB1, KLRC1, KLRD1, KLRK1, KPNB1, KRAS, LAG3, LAMP1, LAMP2, LAMP3, LANCL1, LAT, LAT2, LCK, LCN2, LCP1, LCP2, LDHB, LEF1, LGALS3, LIF, LILRA3, LILRA5, LILRA6, LILRB2, LIMK2, LITAF, LRG1, LRRK2, LTA4H, LTB, LTBR, LTC4S, LTF, LYN, MAF, MAFB, MAP1LC3A, MAP2K2, MAP2K3, MAP2K4, MAP2K7, MAP3K1, MAP3K3, MAP3K5, MAP3K7, MAP3K8, MAPK1, MAPK13, MAPK14, MAPK8, MAPK9, MAPKAPK2, MARCKS, MARCO, MAVS, MCL1, MDFIC, MEFV, MGAM, MIF, MKNK1, MLKL, MME, MRC1, MRPS7, MS4A1, MS4A2, MS4A4A, MS4A7, MSRA, MT2A, MTOR, MVP, MX1, MYC, MYD88, NAE1, NAMPT, NCF1, NCF2, NCF4, NCR1, NCR3, NDUFS8, NEO1, NEU1, NFAT5, NFATC1, NFATC2, NFATC3, NFATC4, NFE2L2, NFKB1, NFKB2, NGLY1, NKG7, NLRC4, NLRC5, NLRP1, NLRP3, NMT1, NOD2, NOS2, NOTCH1, NOX1, NPC2, NRAS, NRDE2, NT5E, NTNG2, OAS1, OAS2, OAS3, OASL, OAZ1, OS9, OSM, P2RX7, PAK1, PANX1, PARP1, PARP9, PDCD1, PDCD1LG2, PDHB, PECAM1, PELI1, PELI2, PFKFB3, PGK1, PIK3C3, PIK3CA, PIK3CB, PIK3CD, PIK3CG, PIK3R3, PIK3R4, PIK3R5, PIK3R6, PLAT, PLAU, PLAUR, PLCG1, PLCG2, PLEK, PLEKHA1, PLG, PLIN4, PNOC, PPIA, PRCP, PRDM1, PRF1, PRKCA, PRKCD, PRKCQ, PRKCSH, PSAP, PSEN1, PSMB10, PSMB8, PSMB9, PSTPIP1, PTGER2, PTGER4, PTGS2, PTK2B, PTPN4, PTPN6, PTPRC, PXN, PYCARD, RAB31, RAB5C, RAB7A, RAC2, RACK1, RAF1, RASGRP1, RASGRP4, RB1CC1, RBCK1, RBPJ, REL, RELA, RELB, RGMA, RHOG, RIGI, RIPK1, RIPK2, RIPK3, RNASEL, RNF114, RNF135, RNF31, RPS6KA1, RPS6KA3, RPS6KB1, RSAD2, RUNX3, S100A12, SAMHD1, SCARB2, SDHA, SELE, SELENOS, SELL, SEM1, SERPINA1, SH2D1A, SIGIRR, SIGLEC5, SIRPA, SLC11A1, SLC2A3, SMAD3, SMAD4, SMAD5, SOCS1, SOCS3, SOD1, SOD2, SORT1, SP1, SP100, SPI1, SPIB, SSR1, STAT1, STAT2, STAT3, STAT4, STAT5A, STAT5B, STAT6, STING1, STK11IP, STRAP, STT3B, SUGT1, SYK, TAB1, TAB2, TANK, TAP1, TAP2, TBK1, TBP, TBX21, TBXAS1, TCF7, TCIRG1, TCL1A, TCN2, TGFB1, TGFB2, TGFB3, TGFBR2, THBS1, THOP1, TIFA, TIGIT, TIMP2, TLN1, TLR1, TLR2, TLR3, TLR4, TLR5, TLR6, TLR7, TLR8, TLR9, TMEM140, TMPRSS2, TNF, TNFRSF10B, TNFRSF17, TNFRSF18, TNFRSF1A, TNFRSF25, TNFRSF4, TNFRSF9, TNFSF10, TNFSF13B, TNFSF18, TNFSF4, TNFSF9, TOLLIP, TPP1, TRAF2, TRAF3, TRAF6, TRAM1, TRAT1, TRIM21, TRIM22, TRIM25, TRIM33, TRIM5, TRIM56, TRIM6, TXK, TXN, TXNIP, TYK2, TYROBP, UBA52, UBE2L6, UBE2N, ULK1, ULK2, VAMP3, VCAM1, VEGFA, VRK3, VSIR, VWF, WAS, WIPI1, XAF1, XBP1, XCR1, YWHAQ, ZAP70, ZBP1
Column: MSB-17-e10396-s012.xlsx-Immune_Profile-Probe_Name
Caption: ORF‐expressing cell lines were randomly selected for transcriptomic profiling (Appendix Fig S2A and Dataset **EV2**)  Dataset EV2  Click here for additional data file

Paper: PMC8552907
